Paper: PMC5535847
Source: Rummagene, which extracts columns of genes from supplementary tables. Genes are given as human symbols even where the study used another organism, and not in the table's order.

Column: ijms-18-01354.nxml--UniGene_Symbol
Caption: NPC-BM1 cells after the treatment with gallic acid for 24 h (Table 1 and **Table 2**)  List of genes upregulated by gallic acid in nasopharyngeal carcinomaHBA2HBA1AKR1C2C6orf48HBBCYP1A1LCN2NDRG1TXNIPLAMB3TXNRD1DJ328E19.C1.1NEU1UPP1CALB1ALDOCMAC30MGC14376LPIN1
Genes (17): AKR1C2, ALDOC, CALB1, CYP1A1, HBA1, HBA2, HBB, LAMB3, LCN2, LPIN1, NBPF14, NDRG1, NEU1, TMEM97, TXNIP, TXNRD1, UPP1
